Paper: PMC3835562
Gene lists read by software from the paper's tables and supplementary files (Rummagene). Names were converted to human gene symbols, whatever the organism studied; row order is not kept.

Column: pone.0080714.s001.docx-0-Gene
Caption: Sequence traces were compared to ASPA Accession NM_000049.2. All primer sequences are detailed in **Methods S1**  Details PCR primer sequences used for rtPCR profiling as well as the source and concentration of antibodies used for immunocytochemistry and western blot analysis. (DOCX)  Click here for additional data file
Genes (8): PDGFRB, SOX2, IDH1, GAPDH, WT1, PROM1, CD44, BCL2A1
